Paper: PMC5517520 (part 63 of 64)
Source: Rummagene, which extracts columns of genes from supplementary tables. Genes are given as human symbols even where the study used another organism, and not in the table's order.

Column: 41598_2017_5960_MOESM3_ESM.xlsx-Supplementary_Table_3-Unnamed_324
Caption: kinase substrates from PhosphoSitePlus6, we generated high, medium and low stringency consensus motifs for **3**  Supplementary Table 3
Genes (2241): ADCYAP1, CASZ1, SCP2, FDX2, DTX2, PLCL1, ZNF185, CWC22, RP1L1, GNPTAB, SEC14L1, SLC68A1, GLYR1, PPP1R26, FZR1, EMC4, FGA, DSCAM, ZMIZ2, SORCS2, NDE1, FRMD6, ABLIM1, SSBP4, MKNK1, CUEDC1, CCM2L, IRF9, BCR, SCN7A, ARHGAP39, BSPRY, MICALL1, MEOX1, RELB, SCN10A, EPHB4, PSD2, REEP1, STAC2, PUM1, BCL6, DGKI, THPO, EML3, UBR2, GGT5, TREML2, RBPJL, SLFNL1, SH3PXD2B, SARAF, BRD10, LONP2, VPS13D, DYRK2, ARHGEF28, HSPA2, SERTM1, ERF, CNGB1, CEP170, PRRC2C, RALGDS, TSEN2, ASAP3, KRT2, ABTB3, HAUS5, UBTF, HEATR4, SETX, WDR26, JMJD1C, HJV, DISP2, MUC2, EIF3D, CNKSR1, PRAMEF5, DDO, ZFHX2, PAWR, EPHA1, ZSWIM4, DNAJC4, COL16A1, CARD10, ZNF512B, CYP4B1, SLC4A2, MNMIP1, MN1, COPG2, GGA1, JUND, HSFY1, AMER2, CWF19L2, EPB41L3, PRIMPOL, RNF213, ABCB11, COL5A2, LRP11, DCAF5, ACTG2, SLC12A8, PPIA, DSG4, SPATA18, KSR1, TMEM121B, SOCS6, SYN2, PARM1, COL4A5, GREB1, TNS1, USP24, RFX2, LRRC71, SLTM, QRICH2, CEP68, FRAS1, SUV39H2, EYA4, PERM1, DCLK1, VIRMA, NRAP, NHSL3, BTBD6, GMEB2, MPRIP, FOXA1, APBA3, ASPSCR1, CACNA1S, SHARPIN, INSM2, RPRD1B, PLCE1, MCM5, KLF13, PRPF40A, SUPT6H, SHCBP1L, MUC3A, PAX2, TCF12, ACD, GTF2IRD1, LMTK1, EGR4, CHGB, CELSR1, CDK12, BOD1, WDR13, MUC19, FMN1, UBN2, BRME1, SAP25, TRPV3, CPAP, RIN1, TCF3, SCML2, RASGRP2, ZNF784, ZDHHC18, SFMBT2, STUM, PKHD1, COL3A1, EIF4EBP3, SYNJ1, MSL1, PHF8, RNF146, TSC1, FNBP4, KIAA1614, PCDHAC1, MCM3AP, SLC16A1, COPG1, WNT10B, VWCE, GATA3, CITED2, DDX50, HERC1, GPR162, CASKIN2, PCDH12, TPCN1, SLC24A1, B3GALT1, GJD2, UBXN4, SUZ12, THEMIS2, PPIAL4D, ACAT2, NPHP4, POU6F2, YEATS2, CD34, SEC24B, PRG4, LBX1, CCNL1, RBM6, CREBZF, SRCIN1, ANKIB1, ANKS1A, FANCB, LRRD1, RAB11FIP3, HIP1R, MARCKSL1, UBE2E3, PCDHA1, NKX6-3, RAX, KIAA0586, ZMYM1, BPTF, COP1, ZBTB3, ATXN2, BRD2, INTS7, AP3B1, FOXF2, TUSC3, COL13A1, DMTF1, NFATC3, COLEC12, IQCE, MED12L, CDK11B, PURA, KCTD12, SPATS1, SLC3A2, DCHS1, CNOT11, TDRD3, APC, PILRA, DNAAF2, RGPD5, FAM193B, CEP290, DGKA, CCDC9, RBM44, SYTL1, SND1, LRRC4B, TTBK2, ZNF827, MARF1, TRPV4, THBD, NF1, CDC27, PLEC, FOSB, DRP2, KIAA1217, KIR2DL5A, COL28A1, OR12D1, ZNF831, CRTC1, PLEKHA5, CACNA1B, MNX1, FAM174A, ADGRG4, FRMD4A, NCOA2, PLSCR4, ATXN7L1, ATXN1, RSRC1, NSD1, UTP14A, CLMN, POU3F1, NKX6-1, ASCL1, C19orf33, KLF2, DUSP8, FAM133B, COL17A1, RIMS1, PPP1R13B, MUC17, RGMB, ELF1, MYO19, RASIP1, KANK1, COL4A4, TEF, ARNT2, SAFB2, NAF1, HIC1, GMIP, GLCCI1, PIAS1, SETD1A, HNRNPK, ZFHX4, NUFIP2, MSRB2, TMEM151B, TICRR, CACNA1E, GSK3A, RANBP2, ATM, RAB24, DAB2IP, OR10G3, ZNF853, CNOT2, ZNF469, STARD9, KRT8, PITPNM2, PAK4, PCCA, TSPAN8, CADPS, CACHD1, ZSCAN18, ROBO1, FOXK1, KRT15, TCF24, ADAMTS17, PPIAL4F, CBARP, DNAI4, C2CD4B, RMDN3, RGS12, ACBD5, PHKA2, ATXN2L, ENPEP, ZNF219, GPR153, PCNX2, ERLEC1, SRGAP3, JAG1, SGPP1, PDZD7, UTF1, DOCK3, OR2T3, ZIC5, RPS6KC1, TMEM266, BOC, CD109, VCAN, RALGAPA1, MDC1, UNC45A, SPECC1, MUC6, PPP1R3C, SPMIP5, SLX4, ANKHD1-EIF4EBP3, GAREM2, OLFM4, SYT5, PDE12, KSR2, RTEL1, TBX19, AFF3, INPP5J, MLLT1, CCDC85B, RAPGEF6, SYDE2, CCNT2, KCNB1, CEP78, TENM1, CHIC1, NOL4, SPEG, RAD51AP1, ASB10, PROX1, EMC7, HJURP, SPRED3, PTPRJ, TAB2, PTPN18, R3HDM1, ZNF653, LARP1, CSNK1G1, BCAS1, PABPN1, KLF12, MAP4K1, OSBPL10, STING1, NCKIPSD, FXR1, BCORL1, ATXN7, EEF1D, COIL, SCNM1, NFATC1, ZNF777, BICC1, ZNF362, ADAM29, BAP1, SGIP1, SLC15A1, FAM47B, RTN2, RBMX, COL1A1, KCNH4, HRNR, TNS2, SERPINA9, NOTO, BRDT, PKD2L1, NDEL1, SPATA31H1, KLRG2, TTN, GTF3C1, POMGNT1, KLF15, TMEM40, USP9X, SKAP2, PER2, GPR135, PWWP3B, ZEB1, EIF4ENIF1, CSRNP1, DGKG, FAM53A, SENP1, TCF4, VPS35L, LRRC56, DCBLD2, MUC20, LRRC37A2, MAGEL2, COBLL1, CIC, USP31, SHC4, ERICH6, USP20, TBC1D4, LRRC37A3, BST2, BHLHE22, RANBP10, SAFB, COG1, FRYL, SKOR1, FOXN1, LMTK3, VILL, SETD5, PRKCE, PIWIL2, CHD8, MEIOSIN, ANKRD24, ZNF474, FRMPD1, ZBTB4, PIEZO1, PALM2AKAP2, ABCA4, SZT2, HASPIN, NUMB, COL6A1, CHD9, NLGN2, LYPD8, STEAP2, BAHCC1, ACIN1, IST1, TOPAZ1, BRSK2, INSM1, PPP1R10, FSAF1, ZSWIM6, MYBPH, GALC, ITCH, ZNF521, KISS1, PPP1R12A, HIF3A, AP3D1, GALK2, DNMBP, LRRK1, EZHIP, ARAP1, AKAP13, CELF5, TGS1, RBM15B, CRIM1, NRG2, KIF3C, ZCCHC14, RPS6KA2, ZFC3H1, CDKN2AIP, GIGYF1, ARHGAP33, UNC5B, SPICE1, CNTN5, SSTR1, RNF183, FCHO1, KIAA0232, FCHO2, TEP1, TSHZ3, SLC9B2, PIK3R5, CWC25, HMCN2, TRIM41, CCDC86, GAK, PSG9, ERG, CCDC92, LDLR, NKX3-2, TH, IGF2R, OTUD5, TSC22D4, SRCAP, MUC12, TCERG1L, RTBDN, GPR143, DAZAP1, FNIP2, STRN4, IRS1, ADCY8, NUP50, SSC5D, CAAP1, PC, TMPRSS13, PAN3, PCDHAC2, MAGEE1, SUGP1, STIM2, CCDC181, MRTFA, PRR5-ARHGAP8, FER, SRP72, LRRC37A, GLI1, MEFV, ZSCAN29, DDHD1, HCN2, NRXN2, FNDC3B, COL4A2, SIPA1L3, PROSER2, LRRC18, SASH1, RAPGEF2, NOL4L, COL2A1, NAGPA, DBNDD2, KMT2D, AOC2, NAV3, DYNC2H1, POM121C, TOMM70, MAFA, PKHD1L1, LATS1, C16orf90, FOXI1, BTBD3, PRAMEF6, TAGAP, DMRTC2, LDLRAD3, TRABD2B, KCNQ5, PANK4, RFX1, RNF31, EN1, TRIM56, MACF1, GLIS3, OCLN, RALB, CNTNAP2, VPS13C, DNAJC7, PPIAL4A, CIRBP, RBM3, M1AP, KLF6, EGR2, PPARGC1A, WDR31, GLA, SCAP, SRSF2, DMRT1, SETD1B, PTPRCAP, ZNF503, CNOT12, ATN1, PRAG1, CUX2, NAP1L3, ANKK1, JUNB, RFX3, MAPT, ELOA2, TFDP3, ADD1, KLHL17, NCAN, SPRY1, TACC2, MEIS3, DROSHA, MYCBP2, BAZ2B, KRT6A, TMEM209, CELSR3, DNAH12, PDLIM5, CARMIL1, CYB5R1, RBMS1, ARL6IP4, MAN2B1, SYNCRIP, NR0B2, ULK2, ALPK2, SMG8, DUSP10, BCAR1, NAALADL1, PRDM2, MUC21, ZNF865, BCAS3, TANC1, RGPD1, SALL2, ANK2, CHAF1A, ARID2, MEF2A, SF3B1, MEX3D, KRT1, CILP2, PLXNB1, PCLO, TSKU, ACTA1, HNRNPA1L2, APCDD1, RADX, SWT1, MAML3, INO80, PRAMEF11, LZTS3, CXXC4, ARHGAP20, VPS13A, KMT2C, KCNC4, ADRM1, PPP1R9A, POU2AF3, C4A, FNIP1, PDS5B, COL6A5, TLX1, OPLAH, ARHGEF38, HNRNPAB, KDM4A, SOX3, WIPF2, PTPN23, SLCO3A1, FAT2, OTOP3, KANSL1, MICALL2, MAP1S, SP8, PGRMC1, SLC4A5, WRAP53, WWC2, HIVEP2, TRAPPC14, PABIR2, EIF4A3, BLM, TTLL7, ZFP36, SNX18, ITSN1, ZDHHC8, ONECUT3, MAP3K9, POU4F2, XCR1, PRAMEF27, PER3, TAS1R1, ASCL2, CFAP54, ANAPC16, ZBTB33, SMTN, KNTC1, RAB41, SH3BP5, TRIL, COL18A1, THOC2, HPSE, SALL1, SHF, DIAPH1, FIGNL2, SOCS1, GCC1, EGFLAM, LRRC32, WNT4, AHCTF1, WHRN, USP42, FCAMR, DDN, NES, TBC1D9, NUP155, RBPMS2, RNPS1, KCNC1, RXRB, PROCR, ZBTB22, PTGER2, IL9R, ANXA7, PPFIA3, MTCL1, NDRG1, ZNF746, NT5C1B-RDH14, CHD1, SEC16A, OLIG2, INPPL1, GBX2, FGFR4, KLF4, BRWD1, ARHGEF5, GJD4, TLE4, ENTREP3, PDE4DIP, VPS9D1, MAST2, HELB, COL4A1, USP34, TPGS2, PRAMEF4, CBX2, SACK1D, PXK, PPP4R3A, LUC7L2, HIRIP3, BICD2, MROH1, SMAP2, PCNX1, FKBP8, CD207, RING1, NFATC2, TNXB, ADGRB1, AFTPH, PLEKHG4, SHROOM3, NFATC4, SCNN1D, TLE3, SRRM2, HECTD1, KLHL26, FAM47A, TEX12, RBMXL2, LETM1, TG, PHLPP2, ZNF536, MYOM3, PRDM1, RNF157, GPR108, FOXN2, NR3C1, CUL9, ABCC6, FOXI3, L3MBTL3, CIROZ, CDSN, FIGN, ZFP91, BRSK1, GRXCR2, STAU1, SLC1A7, RGPD8, CTSD, CLEC16A, GLTPD2, IQSEC2, MAP4K4, CUL4B, LRFN1, ULK1, DHX9, PIP4P1, RBBP6, SSH3, CEP170B, EVL, GRID2IP, DMRTA2, SYNJ2, DLG1, PITPNM3, FGD3, PLPP6, SIPA1L1, CKAP4, ITPR1, SOX7, FOXB1, PDZD9, MAP1B, KLHL34, NHERF4, WDFY3, POGZ, MAST1, RNF126, ZNF318, BRWD3, WDR7, CIPC, MON2, ARHGAP12, ANKRD13B, TMEM141, CEP43, TSGA10IP, ZNF48, MORN3, DMKN, MTCL3, ADGRL3, KRT79, TYMP, COL19A1, OSBPL11, HOXD13, CAMKK2, BARD1, IQCJ-SCHIP1, SOX4, TBCK, FCRL3, ZNF764, ATAD2, KIAA1671, MARS2, ZC3H18, PRAMEF9, ATRX, KCTD3, PAOX, FLNB, LURAP1L, TNFRSF13C, PLEKHG4B, ZNF646, OLIG1, TMEM119, DIP2B, ARFGEF3, SMURF1, CASKIN1, ATF7, EPHB6, SLC7A4, SLC35F1, ZNF703, MPDZ, GPKOW, SNCAIP, SPRY4, FAM110D, EN2, PPIAL4E, SACK1C, GOLGA7B, JMY, NFIB, NUP188, POLR2A, CDK11A, RRP12, PXN, COL7A1, SELENOS, MUC5AC, SCHIP1, ZNF587, NT5C1B, FBXO42, PROB1, TBC1D10B, CBLB, VSTM2B, ADAMTS14, MLLT6, GPATCH8, KCNH2, MAPK8IP2, NDC1, TRIM37, MAP2K7, NDFIP1, MSGN1, CEACAM5, PPRC1, COPS5, TCF20, ARHGEF19, SNAPC4, RGPD3, PRDM8, HAVCR1, HOXA1, TOPORS, DNAH7, DICER1, KCNN2, RSL1D1, OXNAD1, C4orf46, PLCH2, BNC2, NR1H2, SIM1, PRKD2, TBC1D25, ZNF207, ZNF532, MSANTD1, UBE2E2, DPYSL5, CNNM2, NTNG2, NACAD, PPP1R37, NEUROG2, PRDM11, ROBO4, PAH, NKTR, SLC30A1, PARP8, HTT, ADGRA2, OSBP, COL11A2, DMWD, RPS6, TOB2, WNK1, ANAPC2, SBF1, GAS1, PDXP, PTPRF, ITGB1BP1, HIVEP1, USPL1, RBMY1C, AGRN, SATL1, SIX2, CHIA, G6PD, CCNF, MAPK8IP1, SLC30A9, ALYREF, KCNG3, BRD4, PDLIM7, IL16, SCAF1, ZFP36L2, GAPVD1, THADA, SLC17A4, MAP4K2, MED12, KLHL1, ARHGAP42, SYNPO2, KIFC3, PHOX2A, HNRNPA0, PPP1R14C, ADAM19, COL23A1, ZNF496, ASTN1, MAP7, ZC3H10, SHE, HDGFL2, RNASE3, ASXL1, RALY, TXNDC11, TTLL4, MALL, STRA8, KANSL3, CNOT3, PRAMEF25, PHIP, INPP5D, MAP3K12, SALL3, PPIAL4G, PEX6, RTN4R, ALK, IGFBP6, BARHL1, ZXDB, RHOBTB2, MTUS2, MAP3K6, BTBD8, C4B, AJUBA, EPHB3, COL9A3, ACVR1C, GAS2L1, FANCE, GIPR, RBL2, CSF1R, ZC3H3, EMILIN3, RPGRIP1, FHOD3, SYT17, GPAA1, SLC26A6, KRT3, DNAH8, CRYBG3, NCOA6, CCNL2, TRPM4, RBM15, TCIM, C1orf116, KAT6A, SPN, BOD1L2, RP9, KALRN, HNRNPA3, HACD3, CILK1, IGSF22, TCP11L2, MAGEB6B, GSPT2, FERMT1, PLEKHH2, POM121, ARHGAP30, ZNF417, NCKAP5L, RPA2, CAMTA2, SIN3B, NEU1, C20orf204, ITIH6, SF3B3, SYNPO2L, ASCC1, OBSCN, JCAD, OR5P3, ZAN, RFT1, ERBB3, SRPK3, NUP133, SCX, STAC, OR13D1, PLEKHA2, RIPK1, FNDC1, NMT2, MNT, BPIFB4, NPAP1, TBX21, FAM90A22, COL4A3, SREBF2, ZBTB21, PLIN5, SDK2, RAD52, NCR3LG1, ZNF212, FAM114A1, PCDHA6, ALKBH1, CAPNS2, ARID1A, NEFL, PRAMEF26, ATE1, SP5, PPP1R1A, HAO1, ZBTB44, NPAS1, ACACB, FHOD1, RBMY1B, SLC2A11, CTSE, SRRM1, NUP153, MAP3K2, MUC4, PSD, PCBP4, CPSF6, BPIFA1, CCDC85A, DIO3, DENND2A, COL11A1, VSX2, MCCC1, NRXN1, KLHDC7A, MEX3C, SHANK1, SPTBN4, CXCL13, HCFC1, RNF44, MSI1, DBN1, TEX2, ACAN, TRIB1, METTL14, LGR5, RDH8, UPF3B, RAI1, ICE1, ZNF598, WIPF1, RAP1GAP2, LRFN5, WWC3, BRCA2, AMMECR1, GRHPR, NELFE, ODAD1, TTLL5, MGAT4D, KCND3, CC2D1B, FLG, KDM5C, ANXA11, ERN2, CBX6, NEURL4, PEX5L, GSE1, SEMA6C, HNRNPR, ATP13A2, MAGEC1, C11orf24, FLRT2, PDE1C, MAMSTR, APBA1, ASPH, KRT12, CEP85L, SEZ6L2, HIPK1, MED13L, GRK1, MAP3K13, CDK13, TTC13, CMYA5, GATA2, SRGN, OTOA, SAMD1, TMEM132E, MET, SOS2, RBM39, IRF2BP1, GRM1, ZCCHC2, MSH4, SSBP3, DGLUCY, ELFN2, SIRT5, S1PR5, ASH1L, KANK3, EPN1, TESK1, PLS1, SLC5A2, GREB1L, MAPKBP1, PALLD, HNRNPH3, EMSY, NSUN7, UBN1, ARHGAP17, DBH, PKD1, HABP4, RYBP, PDSS2, NEDD4L, CSRNP2, SNAP91, MITF, HHIPL2, EAF1, LAIR1, CATSPER4, KRT76, ARID1B, ARAP3, MEX3B, ADAMTS7, ACAP3, ANK3, ZNF692, TENM3, RALYL, NPFFR1, MGA, RPIA, MUC3B, TEC, NCOA1, CLIP2, CDKL5, NELL1, NCBP3, GSR, SPATA31D1, PLCB3, KRT80, SMG9, KRT9, BCL7C, PIK3C3, LARP1B, CLASP1, IQSEC1, TLK1, ARRDC3, CPAMD8, RALA, FBXL19, MYT1L, KRT36, CACNA1H, FOXO3, DNAJB12, MGAT4B, DGKK, AKAP3, CLIP3, PRAM1, WNK2, RARA, VGF, MECR, PRRT4, ZNRF3, TMC2, RPRD2, EPS15L1, CADM1, LZTS2, PHLDB1, SCARA3, DNAAF9, SLC25A18, RAD23B, FGF5, CPEB1, CSTF2, SUN5, DACT3, SPRY2, MIER3, ZFYVE26, SCGN, RBFOX3, TJP1, TCP11, DAZL, FOS, C2CD3, CORO7, WAS, NAIF1, SRA1, TRIP12, KHK, HDAC9, CCDC188, IL22RA1, FLG2, ZNF418, MADD, OXER1, LRP8, MCM7, CACNA1A, FUS, NHS, PILRB, ALLC, NR1D1, PLPPR3, TRIO, RECQL4, UBR4, TC2N, RTTN, ZIC2, POMGNT2, BCL6B, RERE, RNF43, TRIM24, ZMAT1, LRP5, TRAF1, ZC3H13, AFF4, SRRM3, MIDN, KIAA1549L, PRICKLE1, ASIC4, RAPH1, DNAJB5, DCLK2, CIITA, RRP1B, CSF2RB, SIK3, NDUFAF1, AFF1, USP54, EPHB2, EML1, CFAP97, PTH1R, PPP2R5B, ATP13A1, COL6A2, PCDHA8, NKAPL, UTS2R, ILF3, YAF2, DOK2, ZC3HAV1, PLSCR1, TMEM259, ARMC7, SPMAP2L, BICRA, MGAM2, PDE4A, NR1D2, CDC25A, CD72, JPH3, GRB7, TUSC1, LAIR2, ERC1, EDC4, SH2B1, MDN1, FBXL13, NAV2, SMPD4, SP1, PPFIA4, ARID4B, PCDHGA10, TRIM16, CTTNBP2NL, FOXC1, OR12D2, TENT4A, TBX6, CENPL, SREK1, FAM47C, SERTAD4, OR4C12, BCL9, EVA1A, RGPD2, CHRFAM7A, SUPT20HL2, C1orf198, TTC3, CCDC61, LPIN3, SH3PXD2A, CCDC88C, EDNRB, NEK9, DNAH3, TNRC18, SLC38A1, ANKHD1, LSR, ROS1, KCNK3, ZNF490, FAM43A, DYRK1A, IRX4, RDH11, TNIK, ADGRV1, CLPTM1, EIF3G, KCNMA1, NUP214, SPATA31C1, DACH1, CREBBP, CLINT1, ZBTB20, TRIM61, OVOL2, MUC16, DYRK1B, DDIT4, B4GALT3, LIG1, RUSC1, TEX28, PHC3, TMEM94, ZCCHC10, NIBAN2, CDCA7, TBX20, CSMD1, PZP, NACA, FOSL2, SH3GLB2, HOXB13, SNX17, USP5, KRI1, TWIST1, MED1, TRIOBP, PNISR, ACSS1, SUN2, FBXO46, SKOR2, SMG1, PIAS3, TERF2, C11orf16, SPTY2D1, RNF225, CRTC2, PPIG, PPIAL4C, SF3A2, ACTC1, MESP2, ADAMTS2, FOXA2, CENPF, PKN1, TNKS2, SIRT3, NTSR2, MTHFSD, HNRNPD, AKNA, HCN4, SDC1, NUTM1, PAK6, GMDS, REXO1, CISH, PRDM13, STOML1, AGGF1, EFNB1, FN1, CEMIP, ZNF750, CNTNAP4, CHD3, THRAP3, PACRGL, TSLIG2, RBP3, EEIG1, DMRTA1, NOL8, RABL6, FKBP11, USP36, BLTP2, ARHGAP8, COL4A6, PIK3C2B, KDR, RIPK3, FGFR3, SYN3, LARP6, SI, NSD2, HAL, GPR61, ACTN2, AASDH, MTX1, HIPK3, BAG3, MAP3K10, LOXL1, PLB1, MAP2K4, NCOA3, SH3BP1, AGAP2, DOCK5, WASF3, ING3, RAF1, FOXE1, JDP2, ITPKA, LRFN2, CUX1, MZF1, NCCRP1, ATF7IP, ILDR2, PIK3R2, TMPRSS6, LEKR1, IFFO2, PRRC2B, TCF7L1, CLIP4, B4GALT1, CCDC166, PCDH19, LAT, LAMA3, OCEL1, ACTA2, ATR, KIAA0930, SLITRK5, RCC2, ANKRD17, FOSL1, COL9A1, ATG4D, MEF2D, SLC5A5, BMAL1, AJM1, PNN, PBX2, CLMP, SOWAHC, RAB11FIP1, ARX, GATA5, RABEP2, VCF1, FGFRL1, SPEN, CTPS2, TMEM255B, LMOD2, TPRN, ZBTB46, BIN2, PDZD2, PCIF1, MAGEB4, MAP6, SH3RF3, PEG3, MTHFD1L, SEBOX, SPACA3, ARAF, DNMT3B, SREBF1, PAX8, CIRSR, PPP1R15B, ELF4, SPATC1, RHD, BBC3, UBAP2L, NOB1, CBFA2T3, PLXNA1, SLC8A2, CASP8AP2, RBMXL1, ADGRL1, KIR2DL5B, UTP14C, APBB1IP, BCAS4, LCOR, TRIM33, ZNF609, MCTP1, GLI2, ADNP2, BSN, SQOR, PNPLA1, NFKB1, EMILIN2, RLIM, SKIDA1, NIBAN1, RPS6KB1, RBMXL3, NEDD9, HOXD4, SH2D5, EPB41L2, HSPBP1, TNRC6A, ZNF410, KRT6C, ZNF281, NECTIN1, PPARA, SLC35A1, YY1, PITPNM1, IGSF5, SPOCD1, SRP68, LMNA, CCDC13, FRY, RUSC2, FBLN7, DCUN1D4, DYNC1LI1, FREM3, KNDC1, NCOR1, PCDHA5, SYBU, BCLAF1, SLC39A12, TENM2, ACHE, PRDM6, ELN, CCSER2, CPNE7, PER1, MEP1B, HECW2, SKIC2, MAGI1, STK17A, PELP1, CSTF3, PDGFD, VCL, ECE2, CDHR5, TRNP1, FBXO28, TEPSIN, PRR36, SZRD1, NBEA, CT47A1, KRT5, RIPOR1, TRIM28, EIF3CL, KMT2A, MICAL2, PRRT1, UNK, NHSL1, TRIM66, MED14, GLI3, ZBTB9, CHRNA7, GPRIN3, OSER1, REV3L, AKR1B15, TNS3, PDE1A, TCAF1, MAP3K1, DENND4B, EML5, MLLT3, KRTAP24-1, FRMD4B, GAB4, PIK3R6, INTS5, NRG3, EXOC4, TMEM170A, CXorf49, CACNG8, PHF12, HNRNPA2B1, UTRN, TPPP, FXR2, CASS4, PHRF1, FAM117B, CCDC116, AWAT2, GCNA, PAGR1, PHF20L1, CEMIP2, KCNG4, HSPB7, DCAF6, CNNM4, FHIP2A, AEBP2, FCRL5, MAP3K11, SPNS1, RBM46, KRT6B, KDM6B, ARHGEF11, SDK1, APOF, E2F4, UBR5, FYCO1, SEMA4G, ITPKB, PARP10, PLEKHG2, COL22A1, PRSS33, AGBL3, WDR49, MFSD6L, PIKFYVE, MAP2, NHSL2, STK11IP, LMLN, RBM20, PAIP1, DLGAP3, DMXL2, KCND1, CDH18, SAMD9L, WASF1, CATSPER2, MTSS2, PRR30, ANKRD13D, RAD54L2, LSM14B, TNFRSF10B, RGL3, CRAMP1, CELF6, ANKS6, SLC11A1, NCOR2, MAST3, PLXNA2, VXN, OR2T34, STOML2, ZBTB7A, EYA3, FGD1, TMEM39B, FLNC, MRPS14, PEX1, FAM174C, FAM227B, CHERP, ARMCX2, CEP162, DCBLD1, PEF1, CABIN1, SLC37A3, LAMC2, NKX1-2, GFI1, TJP3, TRIM3, ADAMTSL1, TBX22, GLDC, FAAH, KBTBD6, TRIM71, KIF26B, ANTXR1, TMEM268, IRF2BPL, KCNV1, PYHIN1, TMCC2, MPND, ITSN2, ZC3H14, TBX15, ARHGAP10, RUNX2, EFNB2, SPATA31C2, DTD1, RGPD4, COL5A3, ZBTB45, PDE7B, MTMR2, ZC3H6, MIDEAS, SRRM4, PLEKHG6, FHDC1, GOLGA3, NEURL1, CCDC85C, AJAP1, PDE3B, MBTPS1, RMC1, RAP1GAP, TMBIM1, ELK1, WASHC1, GRAMD1A, RUNX1T1, MYF5, LCT, FAT4, SFI1, YIF1B, FMR1, TNKS, STXBP3, ASIC3, DIP2A, KRT10, CAMSAP2, SRRM5, ZNF696, MAGEB6, PROSER3, COL14A1, TMEM200B, NCKAP5, MYO15A, JMJD6, NECAB2, PTPN13, BCL11A, COL1A2, ARHGAP26, BCL9L, KIF3B, TGFBR1, ZFHX3, RC3H1, E2F7, DBF4B, CRX, ERN1, HAP1, SLC4A11, CEP128, CTR9, FAM133A, SYNGAP1, BRD3, CNTNAP5, KCNN3, KRTAP29-1, DLX2, JPH1, HSPG2, PRAME, PAX7, COQ4, MBTPS2, CAMTA1, PRAMEF20, AAK1, TBC1D16, SP4, HOXC13, FOXA3, ZRANB2, ZNF358, NRROS, MYO18B, CEBPB, CCDC66, FUBP1, DUSP7, MVP, PRICKLE3, AKR1B10, RETREG3, KAT2A, BLTP1, ARHGEF17, NRIP1, SMPD3, ROBO3, BAG6, SUB1, TUBGCP3, SUCO, FSTL5, STXBP1, OR4C16, ZC3H4, TET3, ZBTB7B, EPHB1, BRPF1, USP9Y, IFT88, INTU, BAIAP3, PACS2, UPRT, HEG1, SPAG8, RCOR2, EIF4G3, DENND4C, MTM1, TRPM7, SLC6A6, KMT2E, SHANK2, SRSF9, PUM2, PATJ, SYNE2, PRUNE2, NLRP5, ZBED4, RPS6KA4, STK32B, MAGEA4, CHCHD2, HOXD9, PRR12, FBXW9, ZSWIM8, CHD6, NEU4, TPH2, PCDHGC3, SMTNL2, NOLC1, SPATA2, PALMD, KMT2B, MTCH1, CLASRP, LILRB1, BAZ1A, DSCAML1, TSC2, UVSSA, ZNF587B, AFAP1, CES2, AHNAK2, SRSF8, ZNF414, PYGO2, PTK2, RIPOR2, PPHLN1, KANK2, EGR1, PRRC2A, HECTD4, DSPP, TNFRSF8, CEP152, NOPCHAP1, SETD2, PEAK1, MYOCD, IER2, DUS3L, CAPRIN1, NFE2L1, MLYCD, COL12A1, TSC22D1, MYCN, RALGPS1, KDM2B, KAT6B, ATIC, DIS3L, MAP3K21, TMEM132A, TTC14, CDX4, NXF2, FOXO6, LRCH4, RSRP1, POU2F3, HNRNPA1, CAMKK1, ZFPM1, PRP4K, ROR1, ADRA1D, MYLK, SMCR8, KRT77, STXBP2, FILIP1, BHLHE41, MIIP, BRAF, LPP, ITIH5, CACTIN, RBMY1F, KRT73, HS3ST3A1, EIF3C, INTS9, DCAF4, TAF5, PRR13, YLPM1, ZNF592, CEP131, CENPT, CDC20, SRSF1, SMARCA4, CT47B1, HOXB3, KRT35, SOX11, CROCC, RFX7, ACBD3, GBF1, PLEKHA4, IRAG1, TMEM198, VWA5B2, PEG10, PHLPP1, KIDINS220, HPSE2, NGRN, SRSF5, TAF15, ME3, MLLT10, ZNF687, APC2, CBL, NEO1, WTIP, PATZ1

Column: 41598_2017_5960_MOESM3_ESM.xlsx-Supplementary_Table_3-Unnamed_325
Caption: kinase substrates from PhosphoSitePlus6, we generated high, medium and low stringency consensus motifs for **3**  Supplementary Table 3
Genes (120): PRICKLE1, PPIG, ATRX, NUP214, BRWD1, TMEM121B, DDX41, POLA2, FAM133B, BRDT, AFF1, PTCH1, ARL6IP4, CLSTN2, NRG2, BCL6B, CWC22, CWF19L2, NCKIPSD, SHQ1, TCOF1, PRDM2, NFE2L1, HEG1, FAM133A, CFDP1, C1QL3, AKAP12, ANKS3, BRD3, TCF3, AFF3, PIAS2, CEP128, GLI1, KIF2A, HUWE1, CROCC, ARK2N, KLF6, ZNF552, C12orf43, GPATCH1, TMEM40, OSBPL10, RAI1, ACAN, CWC25, TONSL, FZD6, RCOR1, NKTR, REXO1, CHD9, WNK1, PNN, SRRM2, BUB1B, C19orf33, KAT6A, EAF2, DSPP, IGFN1, MERTK, ZNF587B, SNAPC4, RNF111, BLOC1S3, AGBL3, PCDHA9, EPB41L2, PTPRN, ZNF814, MED1, INTS3, ULK1, CIRSR, SOX4, HDGFL2, CHD8, TMEM171, HSPB7, BRD4, CATSPER2, JMJD6, ZSCAN10, FOXP2, CHD1, CCDC177, PHLPP1, EAF1, TTLL7, BOP1, SV2A, EVA1A, SETD1A, MEIOSIN, PPP6R3, STARD10, USHBP1, ZNF653, AFF4, PRRT3, PRR13, PPP1R14C, TAF1D, PPP1R14D, ARID4B, NPHS2, DCAF5, MLLT3, TTBK1, MLLT1, SDK1, MAPK8IP1, OLIG2, NOLC1, BRD2, JCAD, SEMA3F
